Source: Rummagene, which extracts columns of genes from supplementary tables. Genes are given as human symbols even where the study used another organism, and not in the table's order.

Genes (187): HOXB6, TDRKH, TUBA4A, USE1, TNFAIP2, NAT1, HOXC8, ARMCX1, HOXC9, DNASE2, PROSER2, SLCO3A1, UBL3, BRD9, TTC31, AP1S2, LYN, ABCC5, CPT2, PTPN18, RFC3, PPP1R13B, CORO1A, UCK1, B3GLCT, CCDC69, SGTB, ZDHHC18, NHSL3, CTPS2, GK5, WNT7A, MFAP1, NID2, ANXA3, HOXC4, PHLPP1, MPP1, TPRN, LRP1, S100A4, NFIC, MRI1, TSPYL2, EXOSC3, ANKRA2, ZNF510, TMEM171, GCNT1, H2BC12, KGD4, ASMTL, GABRA3, TEDC2, TUT7, ID2, SGF29, MPHOSPH8, KIF1B, ADIRF, GLE1, TMEM9B, LMBRD2, LIPA, XXYLT1, SPC24, CXCR4, GPALPP1, SLC38A9, SH3GLB2, STXBP1, HLCS, RNASEH2A, BBLN, WDR70, HAUS7, ELOF1, UBR1, TLX3, OTULIN, RAD1, BCL2L11, CYBRD1, MAML1, ABHD17A, SLC25A30, GPRC5B, AKIP1, SLC35D1, R3HDM4, RSRP1, MTCL2, ZNF426, DUSP22, GLUL, PYGL, COLGALT1, TMOD3, GPR4, B2M, DENND4C, CTNNAL1, GNA11, ATOSA, CTSL, ABCA3, TMEM154, GPC1, PCYOX1L, MAGEE1, ZNF430, MFGE8, FOXN3, TMEM255B, MAPK9, SLC31A2, TEAD1, VAMP2, HAUS2, H2BC5, OSBP2, ATG4D, MPND, EFNB1, ZBTB35, FKTN, VSIR, PRKCD, ZBTB43, EVI5L, TLE4, LPCAT1, NAA35, FAM120C, PPP2R5B, HFE, VAMP1, C5orf22, C9orf40, IGFBP4, ARHGEF18, CDAN1, CCDC22, AP4E1, MEGF6, NUP155, RB1, CTDSPL2, PRSS3, ELP1, ZFYVE19, GOLPH3, HOXC6, GTF2F2, PHF2, PHF7, RIMOC1, KCNK2, AGGF1, ELK1, SERPINB7, CENPV, ATP2B1, MAP3K2, MIB2, FGD1, PINK1, FSTL3, HOXD9, GNB5, ZNF346, PPP2R5A, ADCY9, LRRC57, ZNF106, COL4A2, PARP16, CREG1, FLYWCH2, MCU, CRYL1, TXNDC16, FNBP1, CDH13, ZNF622, GABPB2, IL24
Column: pbio.3000557.s016.xlsx-Fig_3B_VENN_genes-Unnamed_20
Caption: *P < 0.05, **P < 0.01, ***P < 0.001, ****P < 0.0001. See also **S3 Fig**  Data underlying Fig 3B, 3C, 3D, 3E, 3G and S4A, S4B, S4C, S4F Fig.(XLSX)  Click here for additional data file

Genes (343): RIPK2, ZNF639, ANKRD12, CMTR1, NRIP1, PLGRKT, SMARCB1, KIAA1586, PPIF, TRIM14, EMC2, DCBLD2, SEC11C, AHR, HIRA, MCCC1, HSPA5, IDH3G, DGCR2, RPS19BP1, RBX1, UBE2V2, PANK4, E2F3, PIGO, MLF1, RALBP1, PPP1R13L, ALG14, ABHD16A, TEF, FECH, AP1B1, CBY1, PTPN2, ATF4, TRIM27, HIGD2A, HSCB, HINFP, ING4, TUBGCP6, LRCH3, GABARAPL1, TBCC, CYLD, NDUFA6, CEP192, PFKFB3, MED20, DSE, DNAJC9, CDC42EP1, VAPA, RNF185, HOMER1, STC2, SENP2, SSR1, KLC3, TP53I13, YES1, MICALL1, ATXN10, NPM3, CXCL8, SIRT1, PGBD1, GRINA, MTMR4, EXOC3, ITGB1, PRUNE1, RAP1GAP2, MOCS1, PSTPIP2, ZNF251, PLXNB2, MET, HERPUD1, SATB1, DCAKD, KIF13B, TMEM14B, SHROOM1, ATG4B, PANX1, TOP3B, MICAL2, POLR1C, BOK, BCL7A, RGS10, MFSD12, ZFAND3, ZFHX4, ZNF358, KCTD20, CXCL1, ST3GAL3, EXOSC4, ZDHHC8, ZXDC, MRPS18B, CDPF1, ASB1, MIMS1, FN1, VCPIP1, DDX60, POLR2F, GUCD1, BCL2L13, BASP1, TEX2, CCDC106, CEBPB, TBC1D22B, PBX2, HPS4, EFNA5, GTF2H4, PLXNA1, RAB12, PARP9, AGBL5, CLTCL1, C8orf82, UNC13B, MLF2, RNF215, PARP10, HOOK2, NDUFV2, PARD3, MAPK8IP1, ABCF3, NCOA6, ZFPM2, BTN3A1, MXI1, SEH1L, MINK1, SHB, ARFGAP3, SLC16A5, MAP4K4, SLC25A17, EVA1B, XBP1, METTL4, SOD2, ID3, MTCH1, SLC6A15, MCM10, CTNS, LAP3, PSAT1, PARD6A, IKBKB, BCORL1, CRELD2, DYNC2H1, PDLIM2, BICRAL, NUP153, RAC3, UBXN2B, SBF1, DCTN6, EP300, CALR, TXN2, ZNF205, FKBPL, NFYA, MFHAS1, SCD, CRELD1, ZSWIM8, RPS10, DNAJB11, GGA1, NELFE, GINS4, IL1A, MTFR1, PDE4DIP, PIH1D1, LRP12, BYSL, DIPK1A, DNAJB12, RPL7L1, TCF20, FHOD3, SNN, KYAT1, BTBD9, MPST, KDM5B, TRMU, SQLE, PI4KA, VARS1, RCL1, CYB5R3, UQCR10, SLC39A14, TTC14, AMDHD2, SLC20A2, MANF, NUDT2, THAP7, PDCD10, OCRL, C22orf23, ATF6B, CPNE3, AP3M2, RXRB, IFI35, PPP3CC, RIOK1, SRPK1, POLDIP3, TGFB1I1, HMGXB4, FBH1, POLR3H, AXIN1, DTNBP1, LY6G5B, PHYH, MRTFA, STK25, KAT6A, GMPPB, DLC1, KLF6, ALDH1A3, MND1, THAP4, FZD8, ESS2, ZRANB1, TIFA, DNAL4, EPC1, DVL1, PLAA, ZNF74, SLC68A1, ING5, THOC5, PAQR7, CCDC117, MYL12A, PEX26, ALG12, GBP1, OSGIN2, NREP, TTL, MED11, ZNF451, CCDC167, MRPL43, CENPM, HIVEP2, PICK1, BORCS8, CEP76, CLMP, NIPSNAP1, FBXL5, NCBP2AS2, MVD, LY6K, DDIT3, ASPHD1, RFC4, ADAM19, AKT2, NCAPH2, CD2AP, CHMP1B, DHCR7, TUSC3, EXTL3, PPP3CB, PPIL1, GDI1, TAB1, ZFP90, CCL2, IDI1, CTXN1, ANKRD54, SYVN1, ZCCHC7, NRBP2, ATOSB, AFAP1L1, CEBPD, HEBP2, ICAM1, TAP2, STPG1, FKBP4, MIEN1, KIFBP, RPS18, MORN4, LZTR1, MARVELD1, IGF2R, MXD4, DYNLRB1, PDIA3, SLC39A7, RAB15, PASK, C1QL4, RGL2, SAP130, SLC43A3, MINDY3, BRD2, TMEM47, SMAP1, IFI44, WBP1L, SPAG1, AFG3L2, LZTFL1, MLLT3, ATP6V0B, ZSCAN26, SKIC2, UBTD1
Column: pbio.3000557.s016.xlsx-Fig_3B_VENN_genes-Unnamed_22
Caption: *P < 0.05, **P < 0.01, ***P < 0.001, ****P < 0.0001. See also **S3 Fig**  Data underlying Fig 3B, 3C, 3D, 3E, 3G and S4A, S4B, S4C, S4F Fig.(XLSX)  Click here for additional data file

Genes (1142): KDF1, RIMS3, MDC1, MPZL1, AJUBA, SLC17A8, PCDH9, UNC13A, NAMPT, PKD2, GJC1, RPS13, SYMPK, LAYN, SV2C, PABPC1, OTOF, CTBP2, IFI30, TLN2, VAPA, RAB11B, NOX4, DLGAP3, RPL30, CIB2, EHD3, KRT8, GRIN2C, STON2, GABRA6, PTPRN2, ICAM1, RND3, CTTN, CD2, CLDN10, PDZD2, RPL18, SLC6A17, VSIR, ITSN1, ARF6, SH3PXD2B, CFL1, DST, KIF22, YES1, PPP1R9A, DDI2, PIK3R1, ARHGEF5, CAPN1, VWC2, YWHAE, CSRP2, FSCN1, PRRT1, TNS2, PDPK1, RPL38, CDC42BPB, FBXO45, RRAS, CHRNA4, CDH3, CXADR, MAPK3, LIMD1, CADM3, PARVG, SCN5A, ZFYVE21, ATP1B1, PPFIA1, CDH5, MAGI3, RHO, STARD8, CDH13, SHISA9, HEPACAM, FGFR3, UTP15, OLFM2, DCAF13, P2RX4, CLDN23, DISC1, PANX2, CD200, BCAS2, PLAU, GABBR1, NPM1, ANXA1, PANX3, CDK5, RHOB, HOXC5, KCTD12, ADAM15, SARM1, LIMS2, FZD1, SYT4, BCR, PI4KA, TFB2M, AHNAK, EGFR, GTF2A2, KIFC3, JCAD, KCNA1, BSN, KCNJ4, HTR3A, AKAP6, KCNA2, CHRNB2, PTPRR, SYNE2, ABCC2, APC, ITGA2B, KRAS, FARP1, CLDN24, ATP6V0A2, PI4K2A, GABRG2, MARCKS, LZTS1, ARF1, RPS9, CD81, PARD3B, WAS, GRB2, CEP41, CHRNA7, HAP1, HSPA5, EPB41L5, DSCAML1, ARPC3, STRN, SYT7, HOMER2, GPHN, CNN2, L1CAM, RPL37A, PPIB, OPRM1, ZYX, PDLIM7, SRPX2, OLFM3, MYADM, G3BP1, DCAF6, ADAM17, CORO1A, CADPS2, SAMD4A, ENG, FZD5, PAK1, RIMS1, PKP1, VAMP2, ITGA6, ITGB5, RPS11, DOC2A, NEDD9, LCP2, VASP, COLQ, PPP1CB, SMPX, MME, VAMP3, ADGRL3, TWF1, CHRNB3, FBF1, GABRA1, KCNJ11, GLRA3, FRMD4A, COP1, DSG3, P2RX6, CLCA2, AMOT, PPP1R13L, GJA4, GABRA2, PANX1, ARPC5, SMAGP, GJD4, ACHE, BCL2L1, CSK, HMGA1, LPXN, NLGN1, PODXL, AMPH, LIN7B, CBLN4, CAMK2N1, CLDN19, LDLRAD3, DBNL, MRPS18B, CBLN1, SENP1, TGM2, XIRP2, SMAD7, SLC17A6, GRID1, SNTB2, ASAP3, MCAM, PERP, DSP, NOX1, PCLO, RUFY3, LRRTM4, SPTBN4, ARPC2, GJB1, NFASC, CADPS, AFDN, FAP, GJA10, NEXN, ACTB, RAP1B, RALA, FGFR4, VWC2L, RAPSN, GAK, ARHGAP31, WTIP, SYT1, SHANK1, LGI1, TLE2, SNPH, CSRP1, PDLIM1, PTPN12, ATN1, SLC2A11, ITGB3, PTPN6, CPT1C, SYNPO, POPDC1, SVOP, CLASP2, CLASP1, GJA9, CDSN, ANKS1B, KDR, CNKSR1, DTNA, TMEM65, FAIM2, CLDN7, CLDN20, HCAR3, CLDN15, CDK4, RHOG, FLCN, PTK7, HACD3, TNS3, DAG1, ITGA1, NMT1, GRIP1, KAZN, CD99L2, RPLP0, CHRNA2, NRAP, CAPN2, GSG1L, RHOA, AKR1B1, ARFGEF2, ADAM9, USP33, PARD3, ENAH, GID8, NLGN3, NETO1, RPGRIP1L, MTDH, CHRM3, BIN2, SYT5, SH3PXD2A, SYNGR1, LIN7C, KCTD8, PCDH12, TJP3, LRFN2, PTPRC, TRPC6, MYO1E, P2RX7, LIN7A, GAP43, GNA12, MYH1, FLII, RPL12, KIRREL1, RGS17, PGM5, ANXA6, FZD2, HIKESHI, FBP2, RPS29, TEK, S100A14, SLC17A7, RHOU, GJB2, SYT2, PACSIN1, AFAP1, CD44, PAK4, CALR, GRIK2, GRIN2B, SYT9, RPH3A, TLK2, FHL2, TAMALIN, RAC1, SYN1, STX3, RPLP2, PPP1R12A, CHRNE, SCN2A, WNK3, TPM4, JAM2, HSP90B1, GABRB3, GLRA2, PSEN1, CPLX4, RAB21, RIMBP2, MPST, SPECC1L, PTPRK, PLEKHA7, TULP1, MLC1, ITGA5, PARD6G, LAT, KCTD16, ATAT1, ABCB11, FERMT1, JAK1, CFAP418, YBX3, GSN, ARPC1B, DOK7, GRIN2A, CRB3, F11R, CD151, FOXA2, WDR1, ADGRB1, CAMK2D, RSU1, EPHA2, RPL9, PPP1CC, DSTYK, ARHGEF18, WASF2, APP, ZNF384, NUMB, LRRTM1, CD53, YWHAG, HMCN1, CLDN17, FBLIM1, ABCA7, FERMT3, SYT6, CDK16, PIP5K1A, CPNE3, TANC1, GDI2, RANGRF, DSC3, SYN3, KIRREL2, SPTBN2, FRS2, SRGAP2, CLDN8, ITGA2, GABRG3, ZC4H2, CLDN18, GPR142, GPA33, MAPK1, RPS3, DNAJA3, MAP2K1, APBB1IP, XIRP1, NLGN4X, ADA, JAM3, SLC8A3, TSPAN4, PCDHGA12, CHRM4, CTNNA1, RIMS4, CHRND, EPHA4, PALS1, DSC2, DBN1, TMEM47, SIRT2, LRRTM3, GRIN3B, TRPV4, PJA2, CYFIP1, PDZD11, SDK1, DSC1, DDB2, CDH2, PRKCD, ATP6V0C, TIGIT, PACSIN2, RRAS2, DAB2, ILK, GRIA4, CDK5RAP2, LRRTM2, RPL10A, ASH1L, GJD3, CRIPT, FLRT1, SNAPIN, ARHGAP28, LIMA1, RGS14, FGFRL1, KIF23, CLIC4, CALB2, FHL1, RPL23, ITGB1BP1, DTNBP1, CTNND1, MFF, STX16, FOCAD, CLDN14, SLX4, DPP4, SIGMAR1, CDH24, PPIA, GJC2, EPS8, CTNND2, HAVCR2, CCDC85C, SNCA, PKN2, PDIA3, ACTC1, CHRM5, AMOTL1, GRIA2, ICA1, DACT1, NLGN4Y, AMTN, GRIA3, NCK1, CLSTN1, PTK2B, PXN, NME2, JUP, PECAM1, RAC2, LRFN3, LAMTOR3, LRRC7, DLGAP1, TOR1A, YWHAH, TRIM9, ZAP70, FLNB, COPS5, UNC5C, ITGA4, LRFN1, CEACAM1, PDLIM5, VCL, PTPRM, XRCC4, GNA13, CNIH3, ABI1, FLNA, CHRNG, ILDR1, GABRR3, KIT, RPS10, PLXNA3, ZNRF1, NHS, RPS5, GABRQ, PVR, VAMP7, ARHGAP17, MAGI2, PPFIBP1, GABRA3, CDC42, GABRE, SIPA1L1, PLAUR, ITGAV, IGSF9, LGI3, ACTN2, RAP2B, CDHR2, GJA8, PRRT2, PRKCH, MMP14, KCNK1, CARMIL2, FER, LASP1, CDH1, ADCYAP1R1, GJA5, RPS18, CLDN5, CCND1, ACTN1, ATCAY, MARVELD2, ATAD1, YWHAB, SDCBP, PRKCZ, MSN, ANK3, CAPN5, VAMP1, ARC, CEP68, CTNNA2, TSPAN9, PARVB, CLDN22, PARD6B, ACTN4, NPHS1, BASP1, FERMT2, GJB5, GRID2IP, PTK2, MICALL2, CADM2, GAD2, HOMER3, TADA1, PIKFYVE, PCBP2, PPP1R9B, B4GALT1, SHANK3, ESAM, TIAM1, PNMA1, SCAMP5, RDX, STXBP5, PPL, NECTIN4, VAMP5, SYNPO2, CABP1, COL13A1, AJAP1, ITGA8, RPS17, THEMIS, CHRNA10, VAV1, IRF2, TJP2, PCDH1, NFIA, GPER1, PAF1, VEZT, RPS16, CHRNA5, RAB10, RPL7, SIPA1L3, TENM2, ARHGAP22, CACNG8, ITGB1, TLN1, SLC9A1, GABBR2, HSPA1B, AHI1, PTPRJ, PNN, LIMK1, CD59, PLXDC1, PARVA, RPL8, SMC5, CORO1B, NCR3, NRN1, CHRNA1, CLDN25, SYN2, CGNL1, CTNNA3, FMN1, TGFBR1, EVL, CASS4, DDR2, CBARP, P4HB, SYT12, CASK, DES, ZNRF2, MCRS1, RAP2C, CYFIP2, SYNDIG1, TP73, AGRN, CAMK2A, DLL1, HTR2B, RPS3A, FLRT3, PKP2, TRIP6, FABP7, SYT11, HSPA1A, LMO7, SLC8A1, PIANP, CHRNA9, KRIT1, MYH9, PLCG1, PCDH8, MISP, PIP5K1C, FAAP20, EPB41L3, SLC30A3, GRIK1, FAT2, ADAM10, NPHP4, CAV1, CLDN2, NRXN1, CLDN11, MAGI1, LYN, NSMF, SYP, GNB2, RGS12, LRRK2, MIP, SNAP25, FLOT1, PLEC, ITGA3, SORBS3, SHC4, SPRY4, KCNAB2, MRC2, RPS8, GABRB1, EZR, GRIK5, TRAF4, RASGRP2, DLG4, BCAR1, EVPL, MPRIP, GTF2F1, SYNPR, CLDN9, MAP1S, RND1, FHL3, NHERF4, NPHS2, TGFB1I1, NHERF2, LIMS1, ARHGAP26, PTPRN, GJA3, SH3GL1, WNK4, DSG4, OLFM1, GLRA1, NECTIN1, WASF1, GRIK4, KRT80, RAP1A, NEURL1, GRIN1, THY1, SLC2A1, PLEKHG5, RPS4X, SH2D5, TJAP1, KCNB1, SCN1A, HNRNPK, ARPC5L, DNM2, IMPDH1, GRM2, ARHGAP32, FLRT2, DMD, GIT2, GRIN3A, HSPB1, PRKCI, CHRNA3, CHRM1, SDC1, SSPN, EPCAM, OXTR, VIM, SSX2IP, ADGRL1, FGF13, GRHL2, HCRT, MMP13, HSPG2, DOCK7, CLDN1, DSG2, PARD6A, GABRR2, ARHGAP24, CBLN3, LPP, GRIK3, GJD2, SHANK2, AQP3, EPB41, CAP1, CD3E, NRIP1, CCND3, PRX, PTPRU, SHROOM2, DLG5, MARVELD3, NECTIN3, GLRB, TCHP, NRP1, CXCR4, RIGI, SLC5A1, SNTB1, STEAP1, PRKCG, TMUB1, ATP2A2, PSD3, AQP7, RPS14, SCARB2, ACTN3, CD226, YWHAZ, ARHGEF2, BSG, SHROOM3, STX1A, KCNA5, OCLN, ARHGAP44, GABRA5, GJB7, PLPP3, CLTC, CLDN6, DIXDC1, DNM1L, MYZAP, SHARPIN, GIT1, RPL6, MUSK, DLC1, RPLP1, HCAR2, ITGA11, JAML, SRP68, ADD1, EMB, SCN1B, LRRC4B, HYOU1, SDCCAG8, NCKAP1, NCS1, TMEM204, ERBIN, OPALIN, ARHGAP21, RPL22, FZD4, DLG2, SCARF2, SORBS1, ATP2B2, NCSTN, CTNNB1, FRMPD2, PKP4, SLC2A2, ACTR2, CD99, TRPC4, CLDN12, SVIL, CD46, ADD3, PDCD6IP, STARD10, TRIOBP, VANGL2, SNAP23, GJB6, ZNF185, FBLN7, ERC2, CDC42EP1, MIOS, DSG1, TNS4, GRB7, TNC, CACNG5, CORO1C, GABRD, HOMER1, FRRS1L, S100A7, PROCR, RPS6KB1, FAT1, GJB4, ANKRD23, PGCKA1, RAB13, CD96, UTRN, LIG4, FES, PALLD, NECTIN2, GABRB2, LIM2, OPHN1, CHRNB4, SGCA, DRP2, RAPGEF2, OBSL1, EGFLAM, NDRG1, ANO7, RABAC1, DUOX2, CD9, DCP2, SH3KBP1, PRIMA1, ANXA5, CLDN3, LCP1, SLC4A2, EPB41L4B, RPL3, PUF60, GOPC, DLG3, MAP2K2, GJA1, GABRP, IQGAP3, PDLIM2, GABRR1, POF1B, NIBAN2, SV2B, ACTR3, KLHL17, MINK1, CHRM2, FLOT2, SV2A, DLG1, GJB3, SYNM, PHACTR1, TNS1, PRR7, PKP3, BRSK1, DSCAM, SKAP1, ANK2, KCNJ2, RPL31, SLC17A5, PATJ, CLDN4, SCAMP1, PEAK1, PRKD1, PDGFRB, TBCD, AMOTL2, TBC1D2, AIF1L, CADM4, HPN, ATP1A1, SDC4, PHLDB2, RPS19, SNTA1, HEG1, NPHP1, KCNC2, CNN3, EPB41L2, FLNC, MPP7, SORBS2, IGSF5, SEMA4C, NF2, CHRNA6, JAG1, NUP214, TRPV1, CADM1, HSPA8, CD2AP, B2M, TJP1, ALCAM, RPL13A, ITK, RPS7, COL17A1, GABRG1, CAT, NLGN2, NOTCH1, TMEM240, ARHGEF7, DENND1A, RPL4, CPEB1, CNIH2, UNC13C, DLGAP2, UBA1, LRRC4, GRK5, ABCB4, FLT1, PRUNE1, SDK2, HSPA9, TMEM163, AFAP1L1, CGN, CLMP, GRIA1, NEU1, MRPL46, FRMD6, CAV3, PMP22, AATF, RPS15, GRIN2D, ITGB4, TPRG1L, LRP1, REXO2, DMXL2, AKT1, CNTNAP4, SYNGR3, GJC3, PICK1, LMLN, GRID2, RPL19, PFN1, CSPG4, CAV2, CAMSAP3, C2CD4B, SCRIB, YWHAQ, MPDZ, ACTG1, LSR, ATP1A2, RPL5, RPS2, UBN1, DNMBP, RUSC1, MAP1B, ECT2, TNK2, CNN1, BAIAP2L2, RIMS2, HCK, RPL7A, LAP3, LRRC4C, RPL27, GABRA4, CRTAM, CHRNB1, CDC42BPA, TES, IQGAP1, SCN4B, OSBP, EFNB2, PRKAR2A, KEAP1, KCND2, AKAP12, ATP7B, IGF2R, CLDN16, SRCIN1, UNC13B, COPS4, CPLX3
Column: pbio.3000557.s016.xlsx-Fig_3D_Cell_junction-http_software_broadinstitute_org_gsea_msigdb_cards_GO_CELL_JUNCTION_html
Caption: *P < 0.05, **P < 0.01, ***P < 0.001, ****P < 0.0001. See also **S3 Fig**  Data underlying Fig 3B, 3C, 3D, 3E, 3G and S4A, S4B, S4C, S4F Fig.(XLSX)  Click here for additional data file

Genes (237): PI4K2A, SCRIB, RAP2B, MDC1, PARVA, HSPG2, MYH9, MRPS18B, VAPA, CDH13, APP, PLAUR, PEAK1, NECTIN1, NEXN, SH3KBP1, OBSL1, ARHGEF18, TMEM47, VAMP1, NEU1, FZD4, PRUNE1, TNC, SLC2A1, PPFIBP1, SLC9A1, CDH5, GABRQ, RIGI, RPGRIP1L, FZD2, ANXA5, STARD10, PARD6G, PRKCD, VAMP2, RPL9, CXADR, CLMP, YES1, DSG2, PERP, CAPN2, CNN2, PDLIM2, TNK2, PI4KA, MPP7, LIMA1, ITGB4, TES, IGF2R, B4GALT1, CORO1A, SMAGP, RPS19, PMP22, ZNF185, STARD8, CLDN11, ATP1B1, CD53, MINK1, KRT8, CNIH2, NLGN2, MCAM, GABBR1, PDLIM1, WNK4, LRP1, NF2, CCND1, PPP1R13L, RGS12, LPXN, TLN2, FARP1, TJAP1, CXCR4, DLC1, CAV1, ARHGAP24, MAPK3, LAYN, FAT1, CALR, GJA1, ARHGAP31, STEAP1, SPRY4, FERMT3, GLRB, NRIP1, BASP1, GPHN, ERBIN, RPS10, LMO7, TFB2M, CFAP418, SCAMP5, MMP14, ATAT1, SHROOM3, LYN, TNS3, RPS18, KCNJ2, AKR1B1, FES, FGFRL1, AFAP1L1, AHNAK, OCLN, TSPAN9, GRIN2D, ITGB1, DLG5, EPB41L3, HSPB1, AMOT, JAM3, CDC42EP1, VSIR, PCDH1, CPT1C, PLEC, ICA1, PECAM1, SYNPO, CYFIP2, TGM2, PALLD, ENG, VAMP5, PAK1, NRN1, MPDZ, MME, PDIA3, UTRN, PANX1, DPP4, NEDD9, OPHN1, CADPS2, SNTA1, SDCCAG8, CCND3, SCARF2, SNCA, PROCR, ITGB5, NOTCH1, KRT80, NLGN1, CADM4, EPHA4, ADA, FRMD6, PKP3, DDB2, PARD6A, ITSN1, COL17A1, ESAM, ALCAM, MPST, ITGA6, KCTD12, FERMT1, CD2AP, SYNM, SYT9, HSPA5, SSX2IP, PLXNA3, UNC13B, PTK7, WTIP, CD59, FHL1, SIGMAR1, TGFB1I1, BCAR1, SH2D5, ITGA4, CHRNB1, PKP4, GIT1, ANXA6, FMN1, ARPC1B, LIN7B, SHANK3, GRK5, LAP3, ITGA3, TBC1D2, B2M, ADAM15, DTNBP1, TIAM1, GJC1, TNS1, FSCN1, MRC2, CD9, CGNL1, TJP2, HOMER1, CPNE3, ITGB3, TEK, LIMS2, SHANK1, PARD3, PODXL, PRKD1, DSP, CCDC85C, TJP1, SDCBP, SORBS2, SYT1, APBB1IP, PTK2, EMB, PRKCH, PICK1, ICAM1, JUP, PTPRN2, GABRA3, FZD1
Column: pbio.3000557.s016.xlsx-Fig_3D_Cell_junction-Unnamed_7
Caption: *P < 0.05, **P < 0.01, ***P < 0.001, ****P < 0.0001. See also **S3 Fig**  Data underlying Fig 3B, 3C, 3D, 3E, 3G and S4A, S4B, S4C, S4F Fig.(XLSX)  Click here for additional data file

Genes (27): ITGA6, ITGA9, ITGB3, ITGB4, ITGBL1, ITGAV, ITGA2, ITGA5, ITGAD, ITGB8, ITGAX, ITGA10, ITGB6, ITGA2B, ITGB5, ITGB7, ITGB2, ITGA4, ITGA11, ITGA7, ITGAM, ITGA3, ITGAL, ITGA1, ITGAE, ITGB1, ITGA8
Column: pbio.3000557.s016.xlsx-Fig_3E_Integrins-Unnamed_2
Caption: *P < 0.05, **P < 0.01, ***P < 0.001, ****P < 0.0001. See also **S3 Fig**  Data underlying Fig 3B, 3C, 3D, 3E, 3G and S4A, S4B, S4C, S4F Fig.(XLSX)  Click here for additional data file

Genes (35): TGFB1, BMPR2, BMPR1B, TGFBR3, TGFBR1, SMAD5, BMPR1A, SMAD9, SMAD3, SMAD7, BMP8A, ACVR2B, ACVR2A, BMP15, TGFB3, ACVR1, BMP6, ACVR1C, SMAD4, BMP3, SMAD1, BMP8B, BMP2, SMAD6, BMP10, BMP7, TGFBR2, ENG, TGFB2, BMP1, ACVRL1, BMP4, SMAD2, BMP5, ACVR1B
Column: pbio.3000557.s016.xlsx-S4A_B_TGFB_Pathway-Unnamed_3
Caption: *P < 0.05, **P < 0.01, ***P < 0.001, ****P < 0.0001. See also **S3 Fig**  Data underlying Fig 3B, 3C, 3D, 3E, 3G and S4A, S4B, S4C, S4F Fig.(XLSX)  Click here for additional data file

Genes (75): COL12A1, CRELD1, CRELD2, FBLN2, COL5A2, COL17A1, MFAP2, SPOCK1, CCN2, SLIT2, TGFBI, SRPX2, EFEMP1, AGRN, TNC, EMILIN2, ESM1, FN1, MATN2, SPARC, HSPG2, SRPX, COL4A1, MATN3, LAMB3, NTN4, LAMA3, SRGN, MFAP3, LAMA4, MFAP1, IGFBP6, COL8A1, FBN2, IGFBP4, THSD4, COL4A6, COL9A3, EFEMP2, LAMA5, CRIM1, ABI3BP, IGFBP7, LAMB1, LTBP4, GAS6, COL6A1, SMOC1, ECM1, LTBP3, EDIL3, COL6A2, COL27A1, LAMC2, LAMB2, MMRN2, NID2, THBS1, COL4A2, COL5A1, COL18A1, MFGE8, FBN1, NID1, IGFBP3, COL13A1, LAMC1, PXDN, CCN1, LTBP2, COL4A5, INTS14, TSKU, TINAGL1, PCOLCE2
Column: pbio.3000557.s018.xlsx-FIG_5A_Matrisome-Unnamed_2
Caption: *P < 0.05, **P < 0.01, ***P < 0.001, ****P < 0.0001. See also **S5 Fig**  Data underlying Fig 5A, 5B, 5C, 5D and 5E.(XLSX)  Click here for additional data file

Paper: PMC6927666 (part 3 of 3)
